Paper: PMC7938594
Gene lists read by software from the paper's tables and supplementary files (Rummagene). Names were converted to human gene symbols, whatever the organism studied; row order is not kept.

Column: 12864_2021_Article_7487.nxml--Gene
Caption: The 20 most significant variants are shown in Table **3**  Top 20 most significant variants in the GWAS analysisNRCAMSOS1ENSBTAG00000037586CYP26B1, U6U6NME8, SFRP4ARHGEF33TGFATTC27EXOC6B
Genes (6): ARHGEF33, EXOC6B, NRCAM, SOS1, TGFA, TTC27
